Paper: PMC5478879
Gene lists read by software from the paper's tables and supplementary files (Rummagene). Names were converted to human gene symbols, whatever the organism studied; row order is not kept.

Column: mmc2.xlsx-All_diff_expressed_genes-IPA_gene
Caption: and robust SEs (GEE), body weight data t test. See also Figures S1–S3 and **Tables S1**  Table S1. RNA-Seq Data of Hypothalamic RNA, Related to Figure 1Hypothalamic RNA was extracted from whole hypothalami of VMH-TRβ- or VMH-GFP mice and subject to RNA analysis
Genes (1797): A2M, AACS, AAK1, AAR2, ABCA3, ABCA9, ABCC9, ABCD3, ABCG4, ABHD10, ABHD14A, ABHD14B, ABHD17C, ABHD2, ABI2, ABLIM1, ABLIM2, ABTB3, ACACB, ACAD11, ACADL, ACER2, ACKR1, ACOT7, ACP1, ACSBG1, ACTA2, ACTN1, ACTN2, ACTR1A, ADAM11, ADAMTS10, ADAMTS2, ADAMTS20, ADAMTS3, ADAMTS4, ADAMTSL1, ADARB1, ADAT2, ADCY5, ADCY7, ADCYAP1, ADGRA1, ADGRA3, ADGRB1, ADGRE5, ADGRF5, ADGRG2, ADHFE1, ADORA2A, ADPGK, ADRA1B, ADRA2C, AEBP1, AGAP2, AGPAT5, AGPS, AGRN, AGT, AGTRAP, AHCY, AHNAK, AIF1, AIFM1, AIFM3, AKAP5, AKNA, AKR1E2, AKT2, ALAD, ALCAM, ALDH1A2, ALDH1B1, ALDH9A1, ALDOC, ALG9, ALKBH5, ALKBH6, ALPK1, ALPK2, ALS2CL, AMD1, AMDHD2, AMOTL1, AMPH, AMZ2, ANKRD33B, ANKRD34C, ANKRD63, ANO2, ANO3, ANXA2, ANXA4, AP1S1, APC2, APLF, APLN, APP, APPL2, AREL1, ARHGAP10, ARHGAP20, ARHGAP22, ARHGAP26, ARHGAP29, ARHGAP31, ARHGAP33, ARHGAP42, ARHGAP6, ARHGEF11, ARHGEF3, ARHGEF40, ARHGEF6, ARID5A, ARL10, ARL15, ARL3, ARL4A, ARL4C, ARL6IP6, ARMC9, ARMCX1, ARNT, ARPC5, ARPP19, ARPP21, ARRDC1, ARRDC2, ARSA, ARSG, ARX, ASAH1, ASB1, ASB4, ASCC3, ASIC4, ASTN2, ATAD2, ATP10A, ATP1A2, ATP1A3, ATP2B4, ATP6AP2, ATP6V0E1, ATP6V1B2, ATP6V1C1, ATPSCKMT, ATRNL1, ATXN7L1, AVPI1, B2M, B3GALT5, B3GALT6, B4GALNT4, B4GALT4, BAALC, BAIAP2, BAIAP3, BCAN, BCAR3, BCL11A, BCL11B, BCL6, BCR, BEX1, BEX4, BGN, BHLHE40, BID, BMP1, BMP6, BMP7, BNIP5, BOK, BRAT1, BRIX1, BRK1, BTG1, BTG2, BZW2, C10orf88, C14orf39, C19orf12, C19orf44, C19orf53, C1QL2, C1orf115, C1orf159, C1orf198, C2orf72, C3, C3orf18, C5orf22, C5orf34, C8orf34, CA10, CA11, CA12, CA4, CACNA1C, CACNA1E, CACNA1G, CACNA2D1, CACNA2D3, CACNA2D4, CACNG2, CACNG3, CACNG5, CACUL1, CADM3, CADM4, CALB2, CALN1, CALR, CAMK1D, CAMK2A, CAMK4, CAMKK2, CAP1, CAPN10, CAPZA1, CARD10, CARMIL3, CARNS1, CASKIN1, CAT, CAV2, CBFA2T3, CBL, CBLN1, CBLN2, CBLN4, CBR3, CBX7, CCDC124, CCDC136, CCDC148, CCDC184, CCDC190, CCDC3, CCDC6, CCN2, CCND2, CCNG2, CCNY, CCP110, CCSAP, CD109, CD200, CD274, CD276, CD38, CD4, CD47, CD53, CD74, CD83, CDC42EP1, CDC42EP3, CDH12, CDH24, CDH9, CDHR3, CDK17, CDK18, CDK19, CDK5RAP1, CDK5RAP2, CDKL4, CDKN1A, CEBPA, CEP131, CEP164, CEP250, CEP43, CEP83, CEP97, CERS1, CERS4, CFAP20DC, CFAP54, CFH, CHADL, CHAT, CHERP, CHI3L1, CHL1, CHN1, CHPF2, CHRM1, CHRM4, CHRNA4, CHST15, CHST8, CHTF8, CIAO1, CIART, CIRBP, CISD2, CIT, CLCN6, CLCN7, CLEC16A, CLIC1, CLIC6, CLIP4, CLMN, CLSTN1, CLSTN2, CMBL, CMPK1, CNIH3, CNKSR2, CNKSR3, CNPY4, CNR1, CNTFR, CNTN4, CNTN6, COG5, COG6, COL11A2, COL15A1, COL16A1, COL1A1, COL1A2, COL25A1, COL3A1, COL4A1, COL6A1, COL6A2, COL9A3, COLEC12, COMT, COPA, COPS8, COQ7, COQ9, CORO2A, CORO2B, COX7A2, COX7A2L, CP, CPLX2, CPNE4, CPNE5, CPNE7, CPNE9, CPOX, CPQ, CPTP, CRACDL, CRAMP1, CREG1, CREG2, CRELD2, CREM, CRIM1, CRISPLD2, CRLS1, CRMP1, CROCC, CRTC1, CRYAB, CRYM, CSDC2, CSF2RA, CSF3R, CSPG4, CTNNBL1, CTNND2, CTSC, CTSH, CTTNBP2, CTXN1, CTXN3, CUX2, CYB561D1, CYB5R4, CYBRD1, CYP26B1, CYP46A1, CYP4V2, CYRIA, CYS1, DAB1, DACH1, DACT2, DAGLA, DBNDD1, DBNDD2, DCAF6, DCAF8, DCLK3, DCN, DCPS, DDIT3, DDN, DDR1, DDX21, DDX49, DEAF1, DENND6B, DGAT2, DGKB, DGKD, DGKE, DGKG, DHCR24, DHDH, DIAPH1, DIP2C, DIRAS2, DISP2, DISP3, DIXDC1, DLAT, DLC1, DLG1, DLG2, DLGAP2, DLGAP4, DLX6, DMWD, DNAH1, DNAJB4, DNAJC17, DNAJC2, DNAJC3, DOCK4, DOCK9, DPF1, DPM1, DPP10, DPY19L3, DPYSL5, DRD1, DRD2, DSP, DSTN, DTD1, DTD2, DTNA, DTNB, DTX1, DTX3L, DUSP12, DUSP18, DUSP26, DUSP7, DVL1, DYNLL1, DYNLT2B, DZANK1, ECH1, ECI1, EDIL3, EEF1AKMT1, EFEMP1, EFHD1, EFNB2, EGLN3, EGR1, EGR3, EHD3, EHD4, EIF2AK2, EIPR1, ELFN1, ELK1, ELOVL5, EMC10, EMC7, EMP1, EMP2, ENC1, ENHO, ENO1, ENY2, EPAS1, EPB41L4A, EPB41L4B, EPHA8, EPHB6, EPHX4, EPM2AIP1, EPN3, EPS8, EPS8L2, ERAP1, ERC2, ERCC5, ERLIN1, ERO1B, ETFRF1, ETNPPL, ETV5, EXOC6, EXTL2, EYA1, F2R, FAAP100, FAAP20, FABP5, FADS6, FAHD1, FAM107A, FAM124A, FAM131A, FAM163A, FAM163B, FAM171A1, FAM234B, FAM32A, FAM78B, FAM8A1, FANCC, FAR2, FASN, FASTKD3, FBLN5, FBXL16, FBXL3, FBXO44, FBXO9, FBXW9, FCER1G, FCGR1A, FCHO1, FDFT1, FDXR, FEZF1, FGD3, FGD6, FGF1, FHDC1, FHIT, FIBCD1, FILIP1, FKBP5, FKTN, FLNB, FLOT1, FLRT3, FLT3, FLYWCH1, FMN2, FMOD, FN1, FNBP1, FNDC4, FOCAD, FOSL2, FOXB1, FOXG1, FOXO1, FOXO6, FRZB, FTL, FTO, FXYD5, FXYD6, FXYD7, FYCO1, FZD6, G2E3, GABBR2, GABRA2, GABRA4, GABRQ, GAD1, GALC, GALNT11, GALNT6, GALNT9, GAREM1, GAS7, GATAD2A, GATM, GBP2, GBP4, GBP6, GBP7, GBX1, GBX2, GCK, GCNT2, GDA, GDPD5, GFAP, GFER, GGT7, GIGYF2, GINS4, GJB2, GJC1, GJC3, GLDC, GLO1, GNAL, GNB5, GNG2, GNG4, GNG7, GOLM2, GPATCH1, GPATCH11, GPC1, GPC6, GPR137, GPR137B, GPR153, GPR155, GPR161, GPR180, GPR26, GPR4, GPR50, GPR6, GPR68, GPR83, GPR88, GPRIN1, GPRIN3, GPX3, GRAMD1A, GRAMD4, GRID2IP, GRIK4, GRIN2B, GRIN2C, GRIN2D, GRK5, GRM1, GRM2, GRM4, GRM5, GRM7, GSG1L, GSS, GSTO1, GTF3A, GUCY1A1, GUCY1B1, H1-2, H2AJ, HABP4, HAPLN2, HAPLN4, HAUS1, HAUS2, HAUS8, HCN4, HCRT, HDC, HDDC3, HDHD2, HDHD3, HDHD5, HDX, HEATR3, HEXB, HEYL, HIF1AN, HJURP, HLA-A, HLA-DMA, HLA-DQA1, HLA-DRB5, HLA-E, HLCS, HLF, HMCN1, HMGA1, HMGCR, HMGCS1, HMGCS2, HMOX1, HNRNPM, HOMER1, HOOK2, HOOK3, HPCA, HPCAL1, HPCAL4, HPS1, HR, HRH3, HS3ST2, HS3ST4, HS6ST1, HSD11B1, HSD17B7, HSF4, HSPA12A, HSPA2, HSPA5, HSPA8, HSPB8, HTR1A, HTR1B, HTR1D, HTR4, HTRA1, HUNK, HYCC1, ICA1, ICAM5, ID2, IER5, IFFO1, IFIT1B, IFIT3, IFITM2, IFITM3, IFNAR1, IFRD1, IFT22, IFT57, IGF2, IGFBP2, IGFBP4, IGSF8, IL13RA1, IL18, IL33, ILDR2, INA, INF2, INKA2, INPP4B, INPP5A, INSIG1, INSYN2A, IQGAP2, IRAG1, IRF1, IRF8, IRF9, IRGM, ISLR, ISLR2, ISOC1, ITFG2, ITGA3, ITGA6, ITGA7, ITGA9, ITGB1BP1, ITGB4, ITGB5, ITIH2, ITPKA, ITPR1, IVD, IVNS1ABP, JAG2, JAM2, JCAD, JCHAIN, JOSD2, JPH1, JPH4, JPT1, KALRN, KAZALD1, KBTBD11, KCNAB1, KCNAB2, KCNC1, KCNC2, KCNF1, KCNG1, KCNH1, KCNH2, KCNH3, KCNIP2, KCNIP3, KCNJ11, KCNJ12, KCNJ2, KCNJ3, KCNJ4, KCNJ9, KCNK2, KCNK3, KCNQ5, KCNV1, KCTD1, KCTD2, KCTD5, KDM4C, KDM5B, KDM7A, KIAA0930, KIAA2013, KIDINS220, KIF13B, KIF1C, KIF5A, KIRREL2, KIT, KITLG, KL, KLF11, KLHDC1, KLHL13, KLHL2, KLHL29, KLK6, KMT2B, KNDC1, KPNA6, KRAS, KRT77, KYAT3, L1CAM, L3MBTL1, LAMA2, LAMP5, LAMTOR3, LANCL1, LARGE1, LCP1, LDAH, LDLR, LEF1, LENG8, LEPROTL1, LGALS3BP, LGALS9B, LGI1, LGI3, LGR6, LHFPL6, LHX6, LHX8, LHX9, LIMA1, LIMD1, LIMD2, LIMS2, LINGO1, LINGO3, LITAF, LIX1, LMBRD1, LMO2, LMO4, LMO7, LMTK1, LMTK3, LNX1, LOC728392, LPIN1, LPL, LRFN1, LRRC10B, LRRC3, LRRC4B, LRRC4C, LRRC7, LRRC75B, LRRK2, LRRN2, LRRN3, LRRTM1, LRRTM3, LRTM2, LSM3, LSP1, LTBP1, LTBP3, LTBP4, LTV1, LUZP2, LYN, LYST, LYZ, LZTFL1, LZTS1, LZTS3, MAF, MAFK, MAG, MAGED2, MAGEL2, MAGT1, MAN1A1, MAN2A1, MAN2B1, MANBA, MANF, MAOB, MAP1LC3A, MAP1S, MAP2K1, MAP2K6, MAP7, MAPDA, MAPK1, MAPK11, MARCKSL1, MARK2, MAST1, MAST4, MATN2, MB21D2, MBD6, MBP, MCAM, MCF2, MCFD2, MCHR1, MCTP1, MCTP2, MCUR1, MDC1, ME3, MEDAG, MEF2C, MEIS2, MEST, MET, METRN, METTL8, MFAP1, MFGE8, MFHAS1, MFN2, MFSD8, MGAT3, MGAT4B, MGLL, MGP, MICALL1, MICALL2, MICU3, MIEN1, MIGA2, MIIP, MIS12, MITF, MKRN1, MKS1, MMACHC, MMD, MME, MN1, MNS1, MOBP, MOG, MOXD1, MPP3, MPPED1, MPPED2, MRAS, MRI1, MRM3, MRPL3, MRPS12, MRPS34, MRPS6, MRTFB, MSRB1, MT-CO1, MT-CO2, MT-CYB, MT-ND2, MT-ND4, MT-ND5, MT-ND6, MTHFR, MTMR7, MTR, MTRFR, MVB12A, MVD, MVK, MXI1, MYL6B, MYO1D, MYO1E, MYO5B, MYOC, MYOF, NAB2, NAP1L3, NAPEPLD, NAV1, NCAN, NCBP1, NCF1, NCKAP1L, NCSTN, NDNF, NDRG2, NDUFA12, NDUFAF7, NECAB1, NECAP2, NECTIN4, NEDD4L, NELL1, NEO1, NETO1, NETO2, NEURL1, NEUROD2, NEUROD6, NEXN, NFASC, NFE2L3, NFIB, NFIC, NFYA, NGEF, NGFR, NHERF1, NHLH2, NIM1K, NKAPD1, NKD1, NKIRAS1, NLE1, NLK, NLRX1, NME7, NOCT, NOL9, NOS1, NPAS2, NPAS3, NPHP3, NPNT, NPR3, NPTX2, NPY, NPY2R, NR1D1, NR2E1, NR2F1, NR3C2, NR4A3, NRIP2, NRN1, NRP2, NRXN1, NSMF, NSUN2, NT5E, NTMT1, NTN4, NTNG1, NTRK1, NTS, NTSR2, NUDCD1, NUDT16, NUDT5, NUP210, NUP93, NUPR1, NXN, NXPH1, ODC1, OGFRL1, OGN, OLFM2, OLFM3, OLFML2A, OLIG1, OPRD1, OR10AD1, ORC6, ORMDL2, OSBPL1A, OSBPL3, OSBPL5, OSBPL8, OSTC, OTP, OTUB2, OTULINL, OXT, P2RY1, P4HA1, PACSIN3, PADI2, PAFAH1B2, PALM, PALM2AKAP2, PALMD, PANX1, PANX2, PAQR6, PAQR8, PARD3, PARP14, PARP6, PARP9, PARVB, PARVG, PATJ, PBX3, PCBP4, PCDH17, PCDH8, PCDHGC4, PCNA, PCOLCE, PCP4, PCYT2, PDCD11, PDCD4, PDE10A, PDE11A, PDE1A, PDE1B, PDE2A, PDE3A, PDE7B, PDE8B, PDGFB, PDIA3, PDIA4, PDK4, PDLIM2, PDP1, PDPK1, PDS5A, PDS5B, PDYN, PDZD2, PENK, PEX5L, PFDN2, PGPEP1, PHACTR1, PHACTR2, PHF20, PHF21B, PHF23, PHF5A, PHKB, PHLDA1, PHLDB1, PHOSPHO2, PHTF1, PHYHIP, PI4K2A, PIGM, PIGN, PIK3CD, PIK3R3, PIK3R4, PITPNM1, PITPNM2, PITPNM3, PITX2, PKM, PKNOX2, PLA2G12A, PLA2G4E, PLAGL1, PLAT, PLCB1, PLCB4, PLCE1, PLCH2, PLCL2, PLCXD2, PLEC, PLEKHA2, PLEKHA7, PLEKHD1, PLEKHG1, PLEKHG3, PLEKHH1, PLEKHH3, PLIN4, PLK2, PLK3, PLLP, PLP1, PLPPR1, PLPPR3, PLPPR4, PLVAP, PLXDC1, PLXNA2, PLXNB3, PM20D1, PMCH, PML, PMM1, PMP22, PMVK, PNISR, PNMA2, PNMA3, PNPLA3, POGLUT1, POLA1, POLB, POLD3, POLDIP3, POLR1B, POLR1H, POLR3F, POMC, PON2, POP4, POSTN, POU3F3, POU3F4, PPARD, PPCDC, PPFIA1, PPFIA2, PPM1M, PPOX, PPP1CA, PPP1R14A, PPP1R14C, PPP1R16B, PPP1R1A, PPP1R1B, PPP1R7, PPP1R9A, PPP2CB, PPP2R5A, PPP3CA, PPWD1, PRAF2, PRAG1, PRCP, PRDM8, PRDX3, PRELP, PRKAR2B, PRKCA, PRKCB, PRKCD, PROKR2, PROX1, PRPS1, PRR12, PRR18, PRR5L, PRXL2C, PSD, PSMC2, PSPH, PTDSS1, PTGDS, PTK2B, PTPN12, PTPN14, PTPN3, PTPN4, PTPN5, PTPN6, PTPRO, PTS, PWWP2B, PYGM, R3HDM4, RAB22A, RAB30, RAB33A, RAB37, RAB3B, RAB3C, RAB3D, RAB40B, RABL2A, RAC3, RAD23A, RAD9B, RAI14, RALGPS2, RAMP3, RAP1GDS1, RAPGEF3, RAPGEF5, RARB, RASD1, RASD2, RASGEF1A, RASGRP3, RASIP1, RASL10B, RASSF2, RBBP9, RBM14, RBM28, RBM3, RBP4, RDH14, REEP2, RELN, RELT, REM2, RETREG1, RFK, RFLNB, RFX3, RFXANK, RGCC, RGL1, RGL2, RGS10, RGS14, RGS16, RGS17, RGS2, RGS20, RGS3, RGS5, RGS7, RGS9, RHBDL3, RHOT1, RIC8B, RIDA, RIMKLB, RIMOC1, RIMS3, RIN1, RING1, RINL, RINT1, RIPOR2, RIT2, RNASEH1, RND1, RNF112, RNF122, RNF144A, RNF150, RNF20, RNF213, RNF26, RNF32, RNPEP, RNPS1, ROBO2, RORA, RORB, RPAP3, RPGRIP1L, RPL10A, RPL21, RPL3, RPL30, RPP25, RPRD1A, RPS18, RPS2, RPS6KA2, RPS6KA3, RRAGD, RRAS2, RRP7A, RRP9, RRS1, RSAD1, RSRC1, RTL8B, RTL8C, RTN4R, RTN4RL1, RWDD2A, RWDD2B, RXRG, RYR1, S100A6, S1PR1, SACM1L, SAMD1, SAMD9L, SAP130, SARAF, SASH1, SATB1, SBK1, SC5D, SCD, SCN2B, SCN9A, SCOC, SCRG1, SCRIB, SCRT1, SDC2, SDF2L1, SDHC, SDHD, SEC14L1, SEC14L5, SEMA3A, SEMA3B, SEMA3D, SEMA4A, SEMA4G, SEMA5A, SEMA6A, SEMA7A, SERPINA3, SERPINA9, SERPINB1, SERPIND1, SERPINF1, SERPING1, SERTM1, SETBP1, SEZ6, SFPQ, SFR1, SFRP1, SFRP5, SGPP2, SGTB, SH2D5, SH3BP4, SH3D19, SH3GL2, SH3RF2, SH3RF3, SHANK1, SHD, SHISA4, SHISA7, SHISA9, SHISAL1, SHOX2, SHROOM2, SHTN1, SIPA1L1, SIRAL1, SIRAL2, SIRT2, SIRT7, SKI, SKIL, SLC10A4, SLC12A7, SLC12A9, SLC13A3, SLC13A4, SLC13A5, SLC17A5, SLC17A6, SLC17A8, SLC18B1, SLC1A6, SLC22A15, SLC22A6, SLC22A8, SLC24A2, SLC24A3, SLC24A4, SLC25A14, SLC25A18, SLC25A34, SLC25A37, SLC25A46, SLC25A53, SLC26A11, SLC27A1, SLC29A1, SLC2A12, SLC2A3, SLC2A4, SLC2A8, SLC30A7, SLC35A5, SLC35D3, SLC35E1, SLC35E4, SLC35F3, SLC38A2, SLC38A6, SLC41A3, SLC5A5, SLC5A7, SLC6A11, SLC6A13, SLC6A20, SLC6A7, SLC6A9, SLC7A10, SLC7A11, SLC7A5, SLC7A8, SLC8A2, SLC9A2, SLC9A8, SLIT3, SLITRK5, SLITRK6, SLK, SLMAP, SLX4IP, SMAD3, SMARCC1, SMCHD1, SMCO3, SMIM10L1, SMPD3, SMPDL3A, SMTN, SNAP25, SNAPC1, SNCA, SNRNP70, SNRPD1, SNUPN, SNW1, SNX22, SNX7, SNX8, SOCS6, SOCS7, SOD2, SORBS3, SOWAHA, SOX10, SOX13, SOX6, SPARC, SPATA13, SPATA2L, SPG11, SPG21, SPOCK1, SPON1, SPP1, SPRY2, SPSB3, SPTBN2, SQLE, SRD5A1, SREBF1, SRGAP3, SRP14, SRPK2, SRPRB, SRR, SSBP2, SST, SSTR3, ST6GALNAC5, ST6GALNAC6, ST8SIA3, STAB1, STAC2, STARD9, STAT1, STIM2, STK3, STMN4, STOM, STOML1, STRIP2, SULF2, SUMF2, SUPT16H, SYNDIG1L, SYNGAP1, SYNJ2, SYNPO, SYNPO2, SYNPR, SYT6, SYTL4, TAB2, TAC1, TACC1, TACR1, TAF15, TAFA4, TAGAP, TAMALIN, TANC1, TAOK3, TBC1D24, TBC1D4, TBC1D8B, TBC1D9, TBCE, TBL2, TBL3, TBP, TBR1, TCERG1, TCERG1L, TCF4, TCF7L2, TCP11L1, TDG, TECPR1, TELO2, TESC, TEX9, TF, TFRC, TGFBR3, TGFBRAP1, TGM2, THAP3, THBD, TIAM2, TIE1, TIFA, TIMMDC1, TIPE3, TLCD4, TLE2, TLE4, TLK1, TLR3, TM7SF2, TMBIM1, TMCC1, TMEM100, TMEM106C, TMEM108, TMEM119, TMEM121B, TMEM123, TMEM131L, TMEM132C, TMEM144, TMEM145, TMEM158, TMEM163, TMEM176B, TMEM179, TMEM181, TMEM201, TMEM204, TMEM230, TMEM242, TMEM25, TMEM260, TMEM59L, TMEM63A, TMIE, TMTC1, TNFAIP6, TNNI1, TNNT1, TNS2, TOGARAM1, TOMM22, TOMM40, TOMM70, TOR3A, TOX, TOX2, TOX3, TPBGL, TPD52L1, TPRA1, TRAPPC9, TRH, TRIM3, TRIM36, TRIM56, TRIM67, TRIOBP, TRMT1, TRMT9B, TRPC3, TRPC4, TRPC6, TRUB1, TSC22D3, TSHZ2, TSLIG3C, TSPAN17, TSPAN4, TSPAN9, TSPOAP1, TSR2, TTBK2, TTC27, TTC38, TTC39C, TTI2, TTLL3, TTPAL, TUBA1A, TUBA1B, TUBA1C, TUBB2A, TUBB4A, TUBD1, TULP4, TWSG1, TXNL4A, TXNRD3, TYRO3, UBALD1, UBASH3B, UBE2D3, UBE2L6, UBIAD1, UBTF, UBXN2B, UCP3, UGP2, UHMK1, UHRF2, UNC5B, UNKL, UPF1, UQCC1, UQCC4, URI1, USE1, USP3, USP35, USP36, UST, UTP14C, UTP18, VAMP3, VANGL1, VANGL2, VARS2, VASH2, VCAM1, VEZT, VIM, VIP, VIPR2, VOPP1, VPS11, VPS37A, VPS39, VRK3, VSNL1, VSTM4, VTN, VWA5B2, VWC2, VWF, VXN, WARS2, WASF1, WDR35, WDR36, WDR48, WDR6, WDR82, WFS1, WIPF3, WNT3, WNT7A, WNT9B, WSCD1, WSCD2, XAF1, XBP1, XRCC2, XYLT2, YAP1, YPEL1, ZBTB35, ZC3HAV1, ZDHHC22, ZFHX3, ZFP14, ZFP3, ZFP36L2, ZIC1, ZMAT4, ZMYM2, ZNF219, ZNF236, ZNF280C, ZNF286A, ZNF32, ZNF423, ZNF536, ZNF585A, ZNF613, ZNF641, ZNF729, ZNF831, ZSCAN22, ZSWIM5, ZSWIM6, ZYX

Column: mmc2.xlsx-Overlap_all_T3_reg_genes-Unnamed_4
Genes (214): ACSBG1, ACTA2, ADAMTS2, ADARB1, ADCYAP1, ADGRA3, ADGRB1, ADRA1B, AKAP5, ALCAM, ARHGAP20, ARHGAP6, ARSG, ASIC4, ASTN2, ATAD2, ATP1A2, ATP2B4, ATRNL1, BCAR3, BCL6, BMP1, CA10, CACNA1E, CACNG2, CACNG5, CALB2, CAMK1D, CAMK2A, CAMK4, CAT, CCDC148, CCNG2, CCP110, CDC42EP1, CDH12, CDK19, CDKL4, CFAP20DC, CHADL, CHN1, CHRNA4, CHST15, CLSTN2, CMBL, CNR1, CNTN4, CREG2, CRIM1, CYP26B1, DCLK3, DCN, DGAT2, DIRAS2, DISP3, DLC1, DRD2, DTNA, EFNB2, ELOVL5, ENO1, EPAS1, EPHB6, EXTL2, FAM107A, FAM163A, FAM163B, FAM78B, FILIP1, FLRT3, FOSL2, FRZB, FZD6, G2E3, GABBR2, GABRA2, GBP4, GBP7, GDA, GFAP, GGT7, GJC3, GPC6, GPR161, GPR83, GRIK4, GRM5, GUCY1A1, GUCY1B1, HLF, HPCAL4, HR, HS3ST4, HS6ST1, HSD11B1, HTR4, HTRA1, HUNK, IER5, IL33, INF2, INPP5A, ITGA7, KCNC2, KCNH3, KCNJ2, KIF1C, KITLG, KLHL29, LARGE1, LGI3, LHFPL6, LIMS2, LINGO3, LOC728392, LPL, LRRC4C, MAF, MAGED2, MAN1A1, MET, MGLL, MMD, MME, MRTFB, MYO5B, NDNF, NELL1, NETO1, NFASC, NFIC, NPNT, NPR3, NPY, NPY2R, NR1D1, NR4A3, NT5E, NTSR2, OLFM3, OLIG1, PADI2, PCDH17, PDE1A, PDE8B, PHACTR2, PLCXD2, PLLP, PMP22, POLD3, PTPRO, PWWP2B, PYGM, RAPGEF5, RARB, RASD2, RELN, RFLNB, RFX3, RGCC, RGS10, RGS5, RGS7, RHBDL3, RIMKLB, RIN1, RIPOR2, RIT2, RND1, RNF112, ROBO2, RPGRIP1L, RRP9, SASH1, SCRT1, SEMA3A, SEMA5A, SEMA6A, SEMA7A, SERTM1, SFRP1, SLC13A5, SLC17A6, SLC24A2, SLC24A4, SLC5A5, SLC6A7, SLIT3, SOWAHA, SPATA13, SPOCK1, SPON1, SSBP2, SST, STAC2, SULF2, SYNDIG1L, TESC, TMEM100, TMTC1, TOR3A, TOX2, TOX3, TRPC3, TSPAN4, TTC39C, UBE2L6, UNC5B, UST, VANGL1, VSNL1, VXN, WDR35, ZNF423

Column: mmc2.xlsx-Overlap_direct_T3_reg_genes-Unnamed_4
Genes (88): ADAMTS2, ADARB1, ADGRA3, ALCAM, ARHGAP20, ATRNL1, BCAR3, BCL6, BMP1, CACNG2, CALB2, CAMK1D, CAMK2A, CAMK4, CCNG2, CHN1, CLSTN2, CNR1, CRIM1, CYP26B1, DGAT2, DIRAS2, DISP3, DTNA, EFNB2, ELOVL5, EPHB6, EXTL2, FAM163A, FAM163B, FAM78B, FLRT3, GABBR2, GABRA2, GBP4, GPC6, GRIK4, GRM5, GUCY1A1, GUCY1B1, HLF, HR, HS6ST1, HUNK, IER5, KCNC2, KITLG, LGI3, LHFPL6, LINGO3, LPL, LRRC4C, MAF, MAN1A1, MET, MMD, MME, NFIC, NPNT, NPR3, NPY, NR4A3, NT5E, PCDH17, PDE1A, PLCXD2, PMP22, RAPGEF5, RFX3, RGS10, RND1, RNF112, ROBO2, RPGRIP1L, SEMA3A, SEMA7A, SERTM1, SLC24A2, SPATA13, SPON1, SSBP2, STAC2, SULF2, TMTC1, TOX3, TTC39C, UST, VXN
